Source: Rummagene, which extracts columns of genes from supplementary tables. Genes are given as human symbols even where the study used another organism, and not in the table's order.

Genes (1338): ABCA2 ABCA5 ABCA6 ABCB10 ABCB4 ABCC4 ABCD2 ABCG1 ABHD15 ABHD17C ABI3 ABRACL ACAP1 ACHE ACO2 ACP2 ACP3 ACSL5 ACTG1 ACTN1 ACY3 ADA ADA2 ADAM15 ADAM22 ADAM28 ADAM8 ADAP2 ADAT2 ADAT3 ADGRD1 ADGRG5 ADISSP ADORA2B AEBP1 AEBP2 AFDN AFF3 AGAP3 AGPAT2 AHCY AHI1 AHNAK2 AHR AHRR AIDA AIF1 AJAP1 AKAP1 AKAP11 AKAP6 AKT1S1 ALDH1A3 ALDH4A1 ALDOC ALG12 ALG2 ALOX5 AMN ANKRD10 ANKRD33B ANKRD36C ANKRD55 ANO9 ANTXR2 ANXA1 ANXA2 ANXA3 ANXA4 ANXA5 ANXA7 APBB1IP APCDD1 APLP2 APMAP APOBR APOC1 APP ARAP2 ARFIP1 ARHGAP10 ARHGAP15 ARHGAP18 ARHGAP22 ARHGAP25 ARHGAP27 ARHGAP4 ARHGAP42 ARHGEF2 ARID1A ARID3A ARL17A ARL4C ARL5C ARL6IP5 ARMH1 ARPP19 ASB2 ASB7 ASMTL ASPH ATAD1 ATAD3B ATF5 ATG3 ATOSA ATOSB ATOX1 ATP11C ATP13A2 ATP2A3 ATP2B1 ATP2B4 ATXN1 AUTS2 AXL B4GALT1 BACH1 BAG1 BAG2 BASP1 BCL11A BCL2L11 BCL3 BCL6 BCL7A BCLAF3 BEND5 BET1 BICDL1 BIK BIN2 BIRC3 BLK BLNK BLVRA BMAL2 BMP2K BNIP3L BSPRY BTBD19 BTBD7 BTN2A2 BUB3 C11orf24 C1orf21 C2CD5 C3orf18 C4orf46 C5orf34 CA2 CABYR CACYBP CALCRL CALHM6 CALM2 CALM3 CAMKK2 CAMSAP2 CAPN2 CARD11 CARD19 CARD8 CARHSP1 CARMIL2 CASP10 CASP3 CASP7 CASP9 CASTOR1 CBL CBX1 CBX4 CCDC14 CCDC183 CCDC186 CCDC28B CCDC71L CCDC85B CCDC88C CCL22 CCND2 CCND3 CCR2 CCR5 CCR7 CCT5 CD151 CD164 CD19 CD2 CD200 CD274 CD2AP CD300A CD320 CD33 CD36 CD37 CD38 CD3E CD4 CD44 CD5 CD53 CD58 CD59 CD6 CD63 CD72 CD80 CD83 CD99 CDC42BPB CDC42EP3 CDC42SE1 CDCA4 CDCA7L CDH1 CDIP1 CDK14 CDK2AP2 CDKN1A CDKN2D CDYL CEACAM21 CELF2 CEP135 CEP15 CEP350 CERS6 CFAP119 CFLAR CFP CHCHD10 CHCHD4 CHD3 CHD7 CHD9 CHST15 CHST2 CIB2 CIB3 CIITA CIROZ CISH CKB CKLF CLEC10A CLEC12A CLEC2B CLEC4A CLEC4C CLEC7A CLIC2 CLIC3 CLIP4 CLMN CLN8 CLPB CLPTM1 CMKLR1 CMTM6 CNIH4 CNN2 CNN3 CNPY3 CNR2 COBLL1 COL1A1 COL26A1 COL6A1 COL6A2 COMMD1 COMMD6 CORO1B COTL1 CPED1 CPLX1 CPNE5 CPPED1 CPQ CPVL CREB3L1 CREB3L2 CRIM1 CRIP1 CRLF2 CRYM CSF2RA CSRP1 CST3 CST7 CSTB CTNNB1 CTNND1 CTNS CTSB CTSC CTSD CTSH CTSV CTTNBP2NL CUEDC1 CUX2 CX3CR1 CXCL16 CXCR2 CXXC5 CYB5A CYB5B CYBB CYBRD1 CYP1B1 CYP2S1 CYP46A1 CYP4V2 CYRIA CYSLTR1 CYTH1 CYTH4 DAAM1 DAPK1 DAPP1 DCAF12 DCAF6 DCAKD DCBLD1 DDB2 DDX60 DENND4A DENND5A DENND6B DEPP1 DERL3 DESI1 DEXI DGAT2 DGKH DGKZ DGLUCY DHRS13 DHRS7 DHTKD1 DIPK1A DIPK1B DLD DLGAP4 DMD DMWD DMXL1 DMXL2 DNAI3 DNAJA4 DOCK10 DOCK5 DOCK8 DOK2 DRAM1 DRD4 DSC2 DSCAML1 DSG2 DSN1 DTNBP1 DTX4 DUSP1 DUSP23 DUSP3 DUSP7 E2F5 ECI1 EDN1 EED EEIG2 EFNB1 EHD4 EIF4EBP1 ELOA ELOF1 EMILIN1 EMP2 ENAM ENDOG ENO1 ENO3 ENOSF1 ENTPD1 ENTPD7 EPHA2 EPHB1 EPM2AIP1 EPOP ERAL1 ERGIC2 ERN1 ERP29 ESYT1 ETS1 ETV3 EVI2B FAABTP FAM107B FAM135A FAM177B FAM220A FAM221B FAM43A FASN FBXO45 FCER1G FCGRT FCHSD2 FDFT1 FDPS FECH FGD4 FGF17 FGF9 FGL2 FGR FILIP1L FKBP5 FLVCR2 FNIP2 FOXO1 FOXP1 FRY FSCN1 FUT7 FXYD2 FXYD6 FYB1 FYTTD1 FZD2 G3BP1 GABARAPL2 GALK1 GALNT2 GALT GAPT GAS2L3 GAS6 GCDH GCGR GGTA1 GIMAP8 GIN1 GLA GLCCI1 GLIPR2 GLRX2 GLT1D1 GLUL GNA11 GNAQ GNG10 GNG11 GNG7 GNGT2 GNPDA1 GOLIM4 GPATCH11 GPC4 GPC5 GPM6B GPR132 GPR137 GPR137B GPR146 GPR153 GPR157 GPR160 GPR162 GPR171 GPR18 GPR35 GPR65 GPR68 GPR82 GPRC5C GPX4 GRAMD1B GRK2 GRK3 GRK6 GRSF1 GSAP GSN GSTP1 GTF3A GUK1 GZMB GZMH H2AC11 H2AC6 H2AJ H2AZ1 H2BC11 H2BC12 H2BC21 H2BC5 H3C4 H6PD HACD1 HAUS5 HAVCR2 HBP1 HCAR1 HCK HCST HDGFL3 HEATR5B HERPUD1 HHEX HIGD1A HIPK2 HIVEP1 HK1 HLA-C HLA-DOA HLA-DOB HLA-DPB1 HLA-DQA1 HLA-DQA2 HLA-DQB1 HLA-DQB2 HLA-DRA HLA-DRB1 HLA-F HLX HM13 HMGB3 HMOX1 HMSD HMX3 HNRNPLL HOMER2 HOPX HPCAL1 HPS4 HRH2 HSD17B12 HSPA8 ICAM1 ICAM5 ICOSLG ID2 ID3 IDH3A IER5 IFI16 IFI30 IFI44L IFIT2 IFITM1 IFITM2 IFNAR2 IFNGR1 IFNGR2 IFNLR1 IFT43 IFT56 IGF2R IGFBP7 IL10RA IL13RA1 IL15 IL16 IL18BP IL18R1 IL1B IL32 IL4I1 IL4R IL6ST IL7R INF2 INPP5B IPCEF1 IQGAP2 IQSEC1 IRF2 IRF2BPL IRF4 IRF7 IRF8 IRGQ ISCU ISG20 ISOC2 ITGA4 ITGA5 ITGAX ITGB2 ITIH1 ITM2C ITPR1 ITPR2 IVD JADE3 JAK2 JAK3 JCHAIN JUNB KAT2A KAT6B KBTBD11 KCNA5 KCNAB2 KCNG2 KCNH3 KCNK17 KCNK6 KCTD12 KCTD17 KCTD19 KCTD5 KDM2B KDM3A KHK KIAA0930 KIF2A KLF4 KLF5 KLF7 KLHDC4 KPNA2 KPTN KRI1 L3MBTL4 LACTB LAD1 LAIR1 LAMB1 LAMP3 LAMP5 LAPTM5 LAT2 LATS2 LGALS2 LGALS3 LGALS8 LGALS9 LHFPL2 LILRA2 LILRA4 LILRB1 LILRB4 LIME1 LIMS1 LIPG LMAN2L LMCD1 LMNA LMO2 LONRF1 LONRF2 LPCAT1 LPCAT2 LPCAT4 LPIN1 LRBA LRCH3 LRP8 LRRC25 LRRC26 LRRC36 LRRC61 LRRC8C LRRFIP2 LRRK1 LSP1 LSR LST1 LTA LTK LY75 LY86 LY9 LYZ MACF1 MAD2L2 MAGED1 MAGEF1 MALT1 MAML2 MAN1A1 MANBA MAP1A MAP2K4 MAP2K6 MAP3K14 MAP3K20 MAP3K6 MAPK8IP3 MAPKAPK2 MAPRE2 MARCHF2 MARCKS MARCKSL1 MB21D2 MBOAT1 MBOAT2 MCF2 MCM5 MCUB MDFIC MDM4 MDN1 MED13L MED4 MEF2C MELTF METRNL MGAT4A MGLL MGME1 MIA3 MIB2 MICAL2 MILR1 MINK1 MKNK1 MLXIP MMD MMP11 MMP23B MMP25 MMRN1 MNAT1 MOB3C MOSPD2 MOV10 MPC1 MPEG1 MPG MPP3 MPPE1 MPST MPZL3 MRC1 MREG MRPS6 MS4A4A MS4A7 MTA3 MTG1 MTHFS MTMR1 MTMR6 MUC1 MX1 MX2 MXD1 MXD4 MYADM MYB MYBL2 MYO1C MYO1E MYOF MZB1 N4BP2L1 NAAA NABP1 NADK NANS NAP1L1 NAV1 NBPF14 NCCRP1 NCDN NCF1 NCF2 NCF4 NCKIPSD NCR2 NCR3 NDE1 NDFIP2 NDUFAF2 NECTIN2 NEK6 NEK8 NET1 NFATC1 NFIC NFKB2 NFKBIA NGFR NHERF1 NHLRC3 NIBAN1 NIBAN3 NINJ1 NKG7 NLRC4 NLRP7 NME1 NOL4L NOL6 NOPCHAP1 NOTCH4 NPC1 NPC2 NPR2 NQO1 NR4A3 NR6A1 NRBF2 NREP NRP1 NRP2 NRROS NRXN2 NSMAF NT5C3B NT5DC2 NTAN1 NUB1 NUBPL NUCB2 NUDT17 NUMBL NUP160 NUP210 OAS1 OAS2 OAT OAZ2 OCIAD2 OFD1 OGFRL1 OGT ORAI1 OSCAR OSER1 OTULINL OXR1 P2RX1 P2RY10 P2RY14 P2RY8 PACSIN1 PAFAH2 PAG1 PAK1 PARL PARP10 PARVB PASK PAXX PC PCMTD1 PCMTD2 PDCD4 PDE4A PDE4DIP PDLIM4 PDLIM7 PDZRN3 PEA15 PELI1 PFKFB2 PFKL PHACTR2 PHETA2 PHEX PHF21A PHLDA2 PHLDA3 PHLPP1 PHOSPHO1 PI4K2A PI4KA PIAS1 PIEZO2 PIK3AP1 PIK3CD PIP4K2A PITPNA PIWIL4 PLA2G15 PLA2G4C PLAC8 PLAGL1 PLAUR PLBD2 PLCB4 PLCD3 PLD2 PLD4 PLEK PLEKHA2 PLEKHD1 PLEKHG6 PLIN2 PLOD3 PLP2 PLXNA4 PLXNC1 PMAIP1 PMEPA1 PMP22 PNMA1 PNPLA6 PNRC1 POGLUT1 POLB POLE POLL POLR1G POLR2H POU2F2 POU6F1 PPARA PPFIBP2 PPM1K PPP1R14B PPT1 PRAG1 PRDX1 PRELID1 PRIM1 PRKCA PRKCB PRKCE PRKD2 PRMT7 PROC PRXL2C PSD4 PSIP1 PSTPIP2 PTCRA PTGER4 PTGES2 PTGIR PTGS1 PTK7 PTP4A2 PTPN12 PTPN18 PTPN6 PTPRCAP PTPRF PTPRS PUS7 PXMP2 QDPR QSOX1 QTGAL RAB11A RAB13 RAB24 RAB30 RAB31 RAB32 RAB8B RAB9A RABGAP1L RAC2 RALB RAP1GAP2 RARRES2 RARS1 RASAL1 RASAL2 RASAL3 RASGRF1 RASGRP3 RASSF4 RASSF5 RBBP9 RBCK1 RBM26 RCBTB2 RCN1 RCSD1 REL RELB RELL2 REPIN1 RESF1 RFLNB RFTN1 RFXAP RGCC RGS1 RGS14 RHEX RHOG RILP RIMS3 RIN3 RIPOR2 RMC1 RMDN3 RNASE6 RNASET2 RNF11 RNF166 RNF19B RNF213 RNF24 ROGDI ROR1 RPS27L RPS6KA4 RRP1 RUBCNL RUFY3 RUNX2 RUNX3 RXRA S100A10 S100A11 S100A4 S100PBP S1PR2 S1PR4 SAC3D1 SAMD9 SAMHD1 SAMSN1 SAT1 SCAMP4 SCAMP5 SCARA5 SCARB1 SCARB2 SCIMP SCN9A SCT SDC4 SDHAF1 SDHAF3 SEC61A2 SEC63 SECTM1 SEL1L SEL1L3 SELENOS SELL SELPLG SEMA4A SEMA4D SEMA5A SEPTIN1 SERPINF1 SERPING1 SETD9 SETX SF3A1 SF3A3 SFT2D1 SFT2D2 SH2B2 SH2D3C SH3GLB2 SH3PXD2A SH3RF1 SHB SHCBP1 SHISA5 SIDT1 SIGLEC10 SIGLEC6 SIGLEC9 SINHCAF SIPA1L1 SIRPA SIT1 SIVA1 SLA SLA2 SLC12A7 SLC15A4 SLC16A1 SLC1A5 SLC22A23 SLC24A3 SLC25A13 SLC25A23 SLC25A24 SLC25A39 SLC25A45 SLC2A11 SLC2A3 SLC2A8 SLC31A2 SLC35C1 SLC35E4 SLC35F3 SLC37A2 SLC38A10 SLC38A2 SLC43A3 SLC44A1 SLC44A2 SLC47A1 SLC4A3 SLC5A6 SLC7A11 SLC7A5 SLC7A6 SLC8A1 SLC9A9 SLC9B2 SLCO2B1 SLCO5A1 SLFN11 SMC6 SMIM14 SMIM5 SMPD3 SNAI3 SNAP29 SNN SNTA1 SNX11 SNX20 SNX29 SNX8 SP100 SP110 SPATS2L SPCS1 SPI1 SPINT1 SPN SPNS3 SPOCK2 SPPL2A SPRED2 SPRY2 SQSTM1 SRD5A3 SRF SRGAP1 SSH1 ST3GAL1 ST3GAL4 ST6GALNAC4 STAMBPL1 STAP1 STARD10 STARD4 STARD7 STAT2 STEAP4 STING1 STIP1 STK10 STN1 STRBP STX11 SUCNR1 SUSD6 SYK SYNGR1 SYNGR2 SYNJ2 SYNPO SYS1 TACC1 TAF5L TAGAP TANK TARBP1 TASP1 TATDN3 TAX1BP3 TBC1D10C TBC1D13 TBC1D17 TCF4 TCF7 TCIRG1 TCTN3 TET3 TFCP2 TGFBI TGIF1 THEM4 TIFA TIFAB TIGAR TIMM13 TIMP1 TIPARP TLCD5 TLR7 TM6SF1 TM7SF3 TM9SF2 TMBIM1 TMCC3 TMEM109 TMEM123 TMEM131L TMEM138 TMEM141 TMEM14B TMEM14C TMEM175 TMEM176A TMEM176B TMEM179B TMEM185A TMEM231 TMEM268 TMEM53 TMEM59 TMEM63A TMEM8B TMEM97 TMIGD2 TMSB10 TMSB4X TNFAIP2 TNFAIP3 TNFRSF11A TNFRSF14 TNFRSF17 TNFRSF21 TNFRSF9 TNFSF10 TNK2 TNNT2 TNRC6B TOR1AIP2 TOX TP53I11 TPM2 TPM4 TPMT TRADD TRAF1 TRAF3IP3 TRAF4 TRAM1 TREML1 TRIB1 TRIM14 TRIM16 TRIM24 TRIM26 TRIP10 TRMT6 TRPM2 TRPM4 TRPV2 TSC22D2 TSPAN15 TSPAN2 TSPAN33 TSPYL2 TSPYL5 TST TTC24 TTC39A TUBA1A TUBA4A TUBG1 TULP4 TVP23A TXNDC5 TYK2 TYMP UBA3 UBAC1 UBALD2 UBASH3B UBE2J1 UBE2L6 UCK2 UHRF1 ULK1 UNC93B1 UPP1 USP12 USP15 UTRN UVRAG VASP VAV1 VAV2 VAV3 VCAM1 VDR VEGFA VEGFB VEZF1 VIM VOPP1 VPS13D WARS1 WDFY2 WHRN WIPI2 WNT10A WNT5B XAF1 XBP1 XPNPEP1 YBX3 YPEL2 ZBED1 ZBTB46 ZBTB7B ZDHHC14 ZDHHC17 ZDHHC18 ZDHHC21 ZDHHC4 ZDHHC7 ZER1 ZFAT ZFP36 ZFP36L1 ZFYVE19 ZMAT3 ZMIZ1 ZMIZ2 ZMYND8 ZNF267 ZNF276 ZNF366 ZNF385A ZNF532 ZNF563 ZNF672 ZNF706 ZNF710 ZNF791 ZNRF1
Column: 41590_2025_2234_MOESM3_ESM.xlsx-Supplementary_Table_3-SUPPLEMENTARY_TABLE_3_List_of_DEG_for_clusters_1-3_in_day-2_culture_SMARTseq2_dataset_See_Figure_2

Genes (630): ABCC4 ABHD15 ABRACL ACAP1 ACO2 ACTN1 ADA ADAM28 ADAM8 AEBP1 AEBP2 AFF3 AGPAT2 AHCY AHI1 ALG2 ANKRD10 ANKRD36C ANTXR2 ANXA3 ANXA4 ANXA7 APBB1IP APLP2 APMAP APP ARAP2 ARHGAP10 ARHGAP15 ARHGAP22 ARHGAP25 ARHGAP27 ARHGAP4 ARHGEF2 ARID1A ARID3A ARL17A ARL5C ARL6IP5 ARPP19 ASMTL ASPH ATOX1 ATP11C ATP13A2 ATP2A3 ATP2B1 ATP2B4 ATXN1 B4GALT1 BAG1 BCL11A BCL2L11 BCL3 BCL7A BET1 BIK BIN2 BIRC3 BLK BLNK BLVRA BMP2K BNIP3L BTBD19 BTBD7 BTN2A2 BUB3 C11orf24 CALCRL CALM3 CARD11 CARD8 CARHSP1 CASP10 CASP3 CCDC28B CCDC85B CCDC88C CCL22 CCND2 CCR2 CCR7 CD164 CD200 CD274 CD2AP CD320 CD36 CD37 CD4 CD44 CD53 CD83 CD99 CDCA7L CDIP1 CDK2AP2 CDKN2D CDYL CELF2 CEP135 CEP350 CERS6 CFLAR CFP CHCHD10 CHD3 CHD9 CHST15 CHST2 CIB2 CIITA CISH CLEC4C CLIC2 CLIC3 CLN8 CLPTM1 CMKLR1 CMTM6 CNN3 CNPY3 COBLL1 COL26A1 COMMD1 COMMD6 CORO1B CPED1 CREB3L2 CRIM1 CRLF2 CSF2RA CSRP1 CTNNB1 CTSB CTSC CTSD CTSH CUEDC1 CUX2 CXXC5 CYB5A CYBB CYP46A1 CYP4V2 CYSLTR1 CYTH1 CYTH4 DAAM1 DAPP1 DCAF12 DCAF6 DCAKD DDB2 DENND5A DENND6B DERL3 DGKZ DHRS7 DHTKD1 DLD DLGAP4 DMXL1 DOCK10 DOCK8 DRAM1 DSC2 DSG2 DSN1 DTNBP1 DUSP1 DUSP7 E2F5 EED ELOF1 EMP2 ENO1 EPHA2 EPM2AIP1 ERAL1 ERGIC2 ERN1 ERP29 ETS1 ETV3 EVI2B FAABTP FAM107B FAM221B FAM43A FCHSD2 FDFT1 FDPS FKBP5 FSCN1 FUT7 FYTTD1 G3BP1 GALNT2 GALT GAPT GAS6 GLCCI1 GNA11 GNPDA1 GPATCH11 GPM6B GPR132 GPR157 GPRC5C GPX4 GRAMD1B GRK6 GRSF1 GSN GSTP1 GTF3A GUK1 GZMB H6PD HCST HEATR5B HERPUD1 HHEX HIGD1A HIVEP1 HLA-C HLA-DOA HLA-DOB HLA-DPB1 HLA-DQA1 HLA-DQA2 HLA-DQB1 HLA-DQB2 HLA-DRA HLA-DRB1 HLA-F HLX HM13 HMSD HPCAL1 HPS4 HRH2 ICAM1 ID2 IDH3A IER5 IFI16 IFI44L IFITM2 IFNAR2 IFNGR1 IFNGR2 IFNLR1 IGF2R IL10RA IL13RA1 IL15 IL16 IL32 IL4R IL6ST INF2 IQGAP2 IQSEC1 IRF2 IRF2BPL IRF4 IRF7 IRF8 ISCU ISG20 ITM2C ITPR1 IVD JAK2 JAK3 JUNB KCNA5 KCNAB2 KCNK17 KCTD12 KCTD19 KCTD5 KDM2B KIAA0930 KIF2A KLHDC4 KPTN KRI1 LAD1 LAIR1 LAMP3 LAMP5 LAPTM5 LGALS2 LGALS3 LGALS9 LILRA4 LILRB4 LIME1 LPIN1 LRCH3 LRRC25 LRRC26 LRRC36 LRRC61 LRRFIP2 LSP1 LY75 LY9 MACF1 MAD2L2 MAGED1 MALT1 MAN1A1 MAP1A MAP2K6 MAP3K14 MAP3K6 MAPKAPK2 MAPRE2 MARCKS MARCKSL1 MCM5 MDFIC MDM4 MDN1 MED13L MED4 MEF2C MGAT4A MGLL MIA3 MIB2 MLXIP MMD MMP11 MMP23B MNAT1 MOSPD2 MPEG1 MPG MPPE1 MREG MTG1 MTHFS MTMR1 MX1 MX2 MYBL2 MZB1 N4BP2L1 NABP1 NADK NANS NAP1L1 NAV1 NBPF14 NCF1 NCF4 NEK8 NET1 NFKBIA NHLRC3 NOTCH4 NPC1 NPC2 NR4A3 NR6A1 NREP NRP1 NRP2 NUB1 NUCB2 NUP160 NUP210 OAS1 OAS2 OAT OAZ2 OCIAD2 OFD1 OGFRL1 OGT ORAI1 OSER1 OXR1 P2RY10 P2RY14 P2RY8 PACSIN1 PAFAH2 PAG1 PARP10 PARVB PCMTD2 PDCD4 PDE4DIP PEA15 PELI1 PFKFB2 PFKL PHACTR2 PHEX PIAS1 PIK3AP1 PIK3CD PIP4K2A PLA2G4C PLAC8 PLBD2 PLD4 PLEK PLEKHA2 PLEKHD1 PLP2 PLXNA4 PLXNC1 PMEPA1 PNRC1 POGLUT1 POLB PPARA PPM1K PPP1R14B PRKCA PRKCB PRMT7 PROC PSD4 PSIP1 PTCRA PTGES2 PTGIR PTP4A2 PTPN18 PTPRCAP PTPRS RAB11A RAB30 RAB8B RAB9A RABGAP1L RAC2 RASGRP3 RASSF4 RBBP9 RBCK1 RBM26 RCSD1 REL RELB REPIN1 RFTN1 RGS1 RGS14 RIMS3 RNASE6 RNASET2 RNF166 RNF19B RNF213 ROGDI RPS27L RPS6KA4 RUFY3 RUNX2 RUNX3 S100A4 S1PR4 SAMD9 SAMSN1 SCAMP4 SCAMP5 SCARB2 SCN9A SCT SDC4 SEC63 SEL1L SEL1L3 SELL SELPLG SEMA4D SERPINF1 SERPING1 SETX SF3A1 SFT2D1 SFT2D2 SH2D3C SHISA5 SIDT1 SIRPA SIT1 SIVA1 SLA2 SLC15A4 SLC1A5 SLC25A39 SLC25A45 SLC2A11 SLC2A8 SLC31A2 SLC38A10 SLC43A3 SLC44A1 SLC44A2 SLC47A1 SLC7A11 SLC7A5 SLC7A6 SLCO5A1 SMC6 SMIM14 SMIM5 SMPD3 SNN SNX11 SNX20 SP100 SP110 SPCS1 SPN SPNS3 SPPL2A SPRED2 SQSTM1 SSH1 ST3GAL1 ST3GAL4 ST6GALNAC4 STAMBPL1 STAP1 STARD7 STAT2 STK10 STRBP SYK SYNGR2 TACC1 TANK TARBP1 TASP1 TATDN3 TAX1BP3 TBC1D10C TBC1D13 TCF4 TCIRG1 TGFBI TIMM13 TLR7 TM7SF3 TM9SF2 TMCC3 TMEM109 TMEM123 TMEM138 TMEM141 TMEM14B TMEM14C TMEM175 TMEM176A TMEM176B TMEM179B TMEM53 TMEM59 TMEM63A TMEM8B TMIGD2 TMSB10 TMSB4X TNFAIP2 TNFAIP3 TNFRSF21 TNFRSF9 TNFSF10 TNK2 TNRC6B TOR1AIP2 TP53I11 TRADD TRAF1 TRAF3IP3 TRAF4 TRAM1 TREML1 TRIM14 TRPM2 TSC22D2 TSPAN33 TTC24 TTC39A TUBG1 TULP4 TVP23A TXNDC5 TYK2 UBA3 UBALD2 UBE2J1 UBE2L6 UHRF1 ULK1 UNC93B1 USP12 USP15 UTRN UVRAG VAV1 VAV3 VEGFB VOPP1 XBP1 XPNPEP1 ZBED1 ZDHHC17 ZDHHC4 ZDHHC7 ZFAT ZFP36L1 ZMAT3 ZMYND8 ZNF267 ZNF532 ZNF706 ZNF791
Column: 41590_2025_2234_MOESM3_ESM.xlsx-Supplementary_Table_4-Unnamed_1

Paper: PMC12396960 (part 2 of 2)
